Source: Rummagene, which extracts columns of genes from supplementary tables. Genes are given as human symbols even where the study used another organism, and not in the table's order.

Genes (7): NAGA HCLS1 COMMD8 ZBTB16 B4GALT1 C3AR1 SAMHD1
Column: 41698_2026_1666_MOESM1_ESM.pdf-28-Unnamed_0

Paper: PMC13720119
